Paper: PMC9248069
Source: Rummagene, which extracts columns of genes from supplementary tables. Genes are given as human symbols even where the study used another organism, and not in the table's order.

Column: NIHMS1720574-supplement-supp_info_5.xlsx-Sheet1-Sperm_transcription_factor_motif_occurance_in_promoters_tss_-_200bp_of_sperm_srHC_genes_upregulated_or_not-upregulated_by_each_siRNA_target
Genes (93): TRA2B, LOXL2, NONO, TCF25, CREBRF, CUX1, DDX5, NCOA5, MBNL1, RPF1, PPHLN1, CCDC137, RBM15, CBX5, RELA, BCLAF1, CEBPZ, FYTTD1, HNRNPK, SUZ12, PTBP1, YTHDC1, ZNF622, GATAD2A, PPAN, SAFB2, RBM26, UBE2I, CCDC86, MBD3, MPHOSPH10, SFPQ, SUMO2, PRRX2, PHB1, MATR3, ZNF638, WDR46, MRTO4, CHAF1A, TARDBP, ERH, ZNF207, EXOSC10, THRAP3, LOXL1, MYBBP1A, RPF2, NOP53, YLPM1, HMGA1, HP1BP3, TAF15, PIAS2, GATAD2B, ZNF326, PES1, RBM12B, MYEF2, KHDRBS3, YBX3, UTP3, HNRNPL, NCOA7, QKI, ZNF598, ZNF438, CBX1, CCDC59, HNRNPA2B1, SUV39H2, PRDM15, SETDB1, SLTM, ZC3H13, HDLBP, XRN2, ZNF512, CBX3, LTBP2, SUV39H1, LLPH, SAFB, FUS, DDX17, CHTOP, YBX1, TRA2A, YY2, PRMT1, RBMX, POLDIP3, KHDRBS1

Column: NIHMS1720574-supplement-supp_info_9.xlsx-Sheet1-Quantification_of_H3K9me3_levels_in_knockdown_cells_relative_to_siControl
Genes (75): RBMX, CHTOP, ZNF207, RPF1, SUV39H1, NOP53, RBM26, NONO, PRRX2, ZNF665, LOXL2, TRA2B, HP1BP3, GATAD2A, HNRNPK, CUX1, XRN2, EXOSC10, POLDIP3, CCDC86, DDX17, UBE2I, RBM15, WDR46, BCLAF1, RPS19BP1, HMGA1, ZNF326, YTHDC1, KHDRBS3, PRMT1, FYTTD1, DDX5, YY2, CBX1, LLPH, YBX3, SUMO2, SUZ12, TAF15, PES1, ZNF512, PHB1, HNRNPA2B1, CREBRF, LOXL1, SLTM, RBM6, UTP3, ZC3H13, CEBPZ, GATAD2B, HNRNPL, YBX1, TARDBP, CCDC137, MYBBP1A, ERH, NCOA7, SAFB, CCDC59, ZNF598, NCOA5, LTBP2, TRIM13, ZNF622, CHAF1A, ZNF438, FUS, HDLBP, PPHLN1, SFPQ, SETDB1, TRA2A, RIF1

Column: NIHMS1720574-supplement-supp_info_7.xlsx-Fig_2b-Human_gene_name
Genes (151): CNTRL, REC8, TLDC2, DYNC1LI1, HSPB3, PTTG2, STAG1, DCTN1, RHCG, RASGRF2, UCKL1, UBE2C, SLC16A7, DDHD2, CYSTM1, CDC26, UCK2, MEIKIN, RAD52, RHOB, UCK1, CCNB3, RBMS1, RHOA, DDHD1, HSPB2, RHOC, SLC23A1, HSPB8, ZFAND2A, DBF4, ACTR1A, MINPP1, ACTR1B, HORMAD1, DYNC1I2, DYSF, ATP2A1, DYNC1LI2, YPEL3, RASGRF1, ATG101, SLC16A6, GRHPR, BIRC3, DMC1, HTRA1, ZFYVE9, YPEL2, FER1L6, TUT1, NBR1, DCTN3, SLC35E1, SLC16A4, SLC16A11, DYNC1I1, HORMAD2, USP8, CDC6, ZDHHC14, RAD54B, PSMC3IP, ANAPC13, RDH13, ZFYVE16, CRYAA, SLC16A5, GPX7, SENP8, SEC23IP, SLC23A2, BIRC2, RBMS2, HSPB6, SLC16A8, RHCE, PKMYT1, WEE2, GRAP, STK38, ESYT3, GYG2, CDCA8, SLC16A1, SBDS, SLC16A2, ATG5, SLC16A3, ZDHHC8, DCTN2, RAPGEF1, TMEM208, MYOF, REEP5, RHBG, ATP2A3, ZFAND2B, HTRA2, RDH11, OXR1, STAG3, MTPAP, GPAA1, SLC16A14, PTTG1, YPEL4, SLC16A12, TMBIM4, HSPB1, NCOA7, DIP2B, FER1L5, MEI4, STK38L, OTOF, ESYT2, MEI1, SLC16A10, HTRA3, RBMS3, GRAP2, DIP2C, HTRA4, GYG1, RHD, YPEL1, CCNB1, DIP2A, ATP2A2, RDH12, REEP6, ESYT1, DESI1, ZFAND1, CCNB2, SLC16A9, RPIA, ZDHHC5, DESI2, WEE1, CRYAB, ZGRF1, LMBRD2, DBF4B, SLC16A13, GRB2, RHAG, PCSK9, STAG2, RBBP8

Column: NIHMS1720574-supplement-supp_info_10.xlsx-Supplementary_Table_1-Table_of_siRNAs_used_in_study
Caption: All Silencer Select siRNAs from Thermo Fisher used in experiments can be found in **Supplementary Table 1**
Genes (93): RBM6, ERH, PRRX2, RBM15, RPF2, PRMT1, TCF25, HDLBP, EXOSC10, NCOA7, RBM12B, RELA, NOP53, SUZ12, HMGA1, PES1, YLPM1, CCDC59, ZNF512, TRA2A, LOXL2, TAF15, ZNF622, DDX17, PTBP1, SUV39H1, FYTTD1, SAFB2, YBX1, CCDC86, CREBRF, MYBBP1A, ZNF326, PPAN, THRAP3, HP1BP3, TARDBP, MATR3, RPF1, MBD3, YY2, PRDM15, HNRNPK, SUV39H2, GATAD2A, RPS19BP1, NCOA5, ZNF438, MPHOSPH10, RIF1, CHAF1A, WDR46, PHB1, PIAS2, POLDIP3, ZNF598, CBX1, NONO, CUX1, MYEF2, XRN2, LLPH, EBNA1BP2, UBE2I, UTP3, FUS, CBX3, GATAD2B, ZNF638, ZNF207, QKI, HNRNPA2B1, CEBPZ, LTBP2, SLTM, SETDB1, DDX5, SFPQ, SAFB, HNRNPL, KHDRBS1, LOXL1, BCLAF1, CCDC137, YTHDC1, CBX5, RBM26, MRTO4, KHDRBS3, ZC3H13, PPHLN1, SUMO2, MBNL1
